Source: Rummagene, which extracts columns of genes from supplementary tables. Genes are given as human symbols even where the study used another organism, and not in the table's order.

Genes (17): KCNQ1 KCNE5 SCN5A ANK2 SCN1B KCNH2 NUP155 ACE KCNE2 KCNA5 SCN2B AGT NPPA LMNA KCNJ2 GJA5 KCNE1
Column: 1741-7015-10-155.nxml--AF_susceptibility_genes
Caption: such as linkage and candidate gene analyses [8]. For example, novel gain-of-function mutations in KCNE**1**  Atrial fibrillation (AF) susceptibility genes and lociCandidate geneIL6RKCNN3PRRX1PITX2CAV1C9orf3SYNPO2L/MYOZ1HCN4ZFHX3-

Genes (8): ZFHX3 AOPEP PRRX1 CAV1 KCNN3 IL6R HCN4 PITX2
Column: 1741-7015-10-155.nxml--Unnamed_4

Paper: PMC3568716
